Paper: PMC5963631
Source: Rummagene, which extracts columns of genes from supplementary tables. Genes are given as human symbols even where the study used another organism, and not in the table's order.

Column: oncotarget-09-24122-s002.docx-0-Gene
Caption: genes (DEGs) include 96 upregulated genes and 41 downregulated genes in ETOP-treated MCF7 cells (**Supplementary Table 1**)
Genes (44): XYLT2, RABL6, SESN3, MED26, DEAF1, PLGLB2, B3GNT4, KRTAP5-2, BICDL2, AHDC1, TRERF1, CCN4, JMY, PPM1H, VPS37B, PHPT1, NNAT, SPDYE2, MYO15B, MTUS2, DARS2, ZNF687, HCFC1R1, WNT4, NLRC4, TSSK2, RDH13, CCDC85B, ZNF629, FAM222B, ZBTB44, PDZD2, SPEN, RASSF2, NBPF8, SCAP, SELENOH, ACP2, SPATA31G1, ADAMTSL4, SGSM2, GTF2H2C, PCDH12, ALDOA

Column: oncotarget-09-24122-s002.docx-1-Gene
Caption: genes (DEGs) include 96 upregulated genes and 41 downregulated genes in ETOP-treated MCF7 cells (**Supplementary Table 1**)
Genes (41): IL6R, PPM1E, SNRK, FHOD1, PRSS12, CENPP, CLK3, RABGAP1L, RASGRP1, ZHX3, UTP11, SPIRE2, TMEM130, PALS1, CPM, LRPAP1, MYH10, MISFA, MAMDC4, TMEM115, LDLR, RNASEH2C, AJM1, RAB6B, NSUN5, SLC24A1, NFAT5, THUMPD3, NCOA3, LRIG1, TMEM184A, LIPT1, ANGPT2, CACNA2D2, TLK1, ACOT13, CARM1, PTK6, MTSS1, ATXN7, TUBB1

Column: oncotarget-09-24122-s010.xlsx-3_RNA_binding_all_geneData-Unnamed_1; oncotarget-09-24122-s007.xlsx-3_RNA_binding_all_geneData-Unnamed_1
Genes (57): RO60, DDX56, EIF4H, DARS2, XRN1, EIF2S3, NOL12, CPEB3, THOC1, HEXIM1, ETF1, FXR2, RAVER2, SPEN, NIP7, RPL3, CHTOP, FYTTD1, STRBP, PRPF6, EIF1AD, RPL41, EIF2S2, EEF2, RPS25, GATB, SRSF9, THUMPD3, RBM15B, RPL9, C1QBP, RPUSD3, DHX36, DDX54, CASC3, MRPL16, PTCD3, GFM1, LUC7L3, EIF4B, EIF5B, ANKHD1, LIN28A, EIF3G, UPF3A, EIF3C, RPL37, THRA, XPO1, CIRBP, RPS15, CPSF1, RPS14, RBM41, EIF2B1, RPS11, ZFP36L2

Column: oncotarget-09-24122-s005.xlsx-Sheet1-Supplementary_Table_3_ETOP-upregulated_genes_at_p_0_05
Caption: resulted in increases in upregulated genes and downregulated genes to 860 and 503, respectively (**Supplementary Tables 4**)
Genes (752): KIAA1614, GOLGA6L6, MFAP4, GSDMD, ZC3H12C, RWDD2A, HACD4, CDH4, RAD52, TMEM245, TMEM130, RPRML, MATN1, IGFALS, ZNF646, LENG9, NKPD1, RPS24, THPO, STAR, MAPK8IP1, DXO, THRA, FBXO41, LASP1NB, CERS5, COPB2, MACROH2A1, TRRAP, KCTD9, SPSB2, ALDOA, SPATA25, AP5S1, IER2, EIF3C, ZNF274, ZNF672, PSMC5, HAS1, ZSCAN31, VPS37B, NCBP3, PTCD3, FAM193A, CCDC30, ILK, RIPOR3, CLCN2, LMOD2, SPACDR, NR4A1, FAM222B, RDH13, MPZL2, RASGRP1, TMEM126A, GALNT15, PSG8, CFAP119, TNFRSF10B, ZNF687, PDE11A, SLC38A12, SPON1, STXBP1, BTBD7, LRRC10, SRGAP1, FTSJ3, TIGD5, IRF7, SFXN1, PALS1, OTUD3, PHF19, SLC35E2B, NAV1, PAFAH1B1, CLN5, NOD1, EIF2S2, PAPPA, GHRL, PABPN1L, GLS2, ITPR3, IDI1, RAF1, SYT11, TNFRSF1B, SLC38A10, CDK11B, DTWD2, LIPT1, BUB3, MAP4, OSBP2, TBC1D15, SUCO, GLI2, RPL32, LDHAL6A, IGLON5, NHERF1, INTS6, BBLN, UTY, RAD21, ZNF609, STRBP, GRIP2, DENND11, MCHR2, UTP11, POMZP3, ZNF552, DIP2A, PAQR5, PLXNB3, SLC25A12, HDDC3, PSMA3, CCNB2, MAST2, STX17, TMEM150C, VWA5B2, OPN1SW, ATP2A2, PGP, C19orf44, KRTAP5-1, PRXL2A, PPM1D, SC5D, RO60, FERMT2, RMC1, SPEN, SLC35G3, ZNF286A, NPAS2, ARRDC3, TGFBR3, CISD2, NBPF3, UGDH, POLI, WNT4, CLK3, DCTN2, IL12RB2, MED26, MAD2L1BP, XYLT2, MAGEA10, SERPINB1, AK5, IRAK1, NFKB2, SIGLEC16, PDCD1LG2, PTP4A1, FOXJ3, PI4K2A, CDC42SE2, LNPK, BTBD9, TFAP4, COX7A1, TASOR2, EIF3G, PLEKHG6, OST4, INTS2, CAMK2B, SLC24A2, SPAG1, NIPA2, SFT2D3, MYRF, CRB2, WDR5B, SYVN1, DCDC2, IAH1, BICDL2, MYH10, SPECC1, LRATD2, NSMAF, MAGI3, JUNB, MCM4, RNF31, CCDC69, ICE2, RMP64, THAP11, UPF3A, ABCA3, PAPSS2, SLC17A5, LZTR1, SEZ6, CEP295, MYO15B, ROMO1, GNB2, POMT2, MAPK8IP3, SRA1, ACVR2A, SHARPIN, FYTTD1, TRPM5, CBR3, SYT2, TRMT61B, CMC2, TMEM68, UBE2O, ACOT13, RFC4, AGFG2, ARHGDIA, HNF1A, PKD2L2, ARHGEF40, PLEKHG1, DARS2, SHROOM4, HECTD1, KDM3A, FRMD4A, SPRN, NFAT5, PPL, RPS14, MRPL16, RASD1, EID2B, PRADC1, DSEL, PPP1R35, PPM1E, WDSUB1, SWAP70, ZNF428, SH3BP5, MDH2, DHX36, CD8A, LDLRAD4, TBC1D32, INPP5B, TGFB3, ABR, NLRP9, TLK1, ARID3B, H3C13, IL17REL, SIRAL1, CCDC78, PDCD6IP, GTPBP2, CNTRL, RABL6, CBX1, HERPUD2, CAMK2N2, BAG5, CFB, NCOA3, EHBP1L1, NBPF15, PEBP1, UFM1, SEMA5A, RMND5B, LRRC19, TMEM43, GPSM1, GRK3, ANKHD1, LIN7C, AJM1, PRRT3, ACTMAP, SNPH, GGA1, FABP2, CFAP44, GATB, APOM, MPND, SLC25A25, DNAJC3, GSN, PDZD2, ZNF91, FXR2, LIN28A, CASC3, RPL41, CYP2A6, C12orf43, LRRC34, GTF2H2C, RPS11, ATP2C2, AMZ1, PAG1, SIAH1, CPM, FBXL19, NUMA1, TP53RK, CD36, TTC19, CCNDBP1, CDK10, PPP2R3A, FCMR, STRADA, INPP5E, GRIN3A, PTPRC, MTUS2, SGSM2, CCAR2, SPATA31G1, SIGIRR, ANTXR1, UTP18, PRPF6, PCDH12, SMIM29, NBPF8, ERCC6L2, CPEB3, YRDC, RPS23, TXNRD1, RNF111, NBPF11, MAN1B1, REEP5, ZHX3, KIAA2013, EP300, NIP7, PLCH2, MKRN2OS, NUP210L, CENPP, ISYNA1, WHR1, SLC26A4, LRIG1, RAB6B, BRS3, ZSWIM8, YEATS2, PSG1, FBXL16, TMEM106B, VTN, TSC22D3, PHPT1, DZANK1, TNFAIP1, SNRK, ALPK1, TBC1D17, RASSF7, VPS35L, ESR2, FAM76A, COL8A2, UTP25, MAN2A2, SLIT1, C1orf122, GEMIN4, NMT1, PYGB, GSR, PWWP2A, OTUD4, TMEM184A, SPATA2L, PLEKHG5, ZNF563, SCO2, METTL15, PDXK, DCAF7, CLDN18, SLFN13, PPP2R3C, STAT6, MSTO1, MISFA, MAMDC4, SMIM22, ZNF512B, HCFC1R1, CEP135, TMEM164, SOX15, ZBTB46, ERMP1, GJA9, EEF2, SLC30A7, BSPRY, STC2, TRIM60, HDDC2, TSSK3, CAND2, CD209, OR11A1, ZNF532, RASGRP3, KIF22, EIF4EBP3, ARHGAP31, ZFPM2, PPM1H, TNS2, ADAMTSL4, SFI1, SELENOO, SLC24A1, RAET1E, RNF19A, PRSS12, ALDH1B1, TCTN2, SLC26A2, PCGF1, HRNR, BNIP3L, NSD1, RGPD1, SART1, SCAP, NBPF14, DUS1L, CDS1, LGMN, FAAP100, RAPGEF3, C17orf107, GFM2, NEIL1, VPS54, COG3, LRPAP1, NOL4L, IRF9, SCML2, DRC2, TMEM115, STX6, DSC1, ZNF668, XRN1, ADISSP, PTOV1, CIRBP, DYNAP, ESYT3, XPO1, FN1, ETF1, LDB3, NPPA, DENND2B, THUMPD3, ZRANB3, ARID2, RPUSD3, LY75, WNK3, FICD, LRAT, NOL12, PIK3R3, ITGA11, HIP1R, GGN, CORO1B, LDLR, RELA, ADAMTS2, PEX1, ADCY5, CDIP1, PCDHGC4, PPP6R2, PRICKLE4, GTF2IRD2, PLGLB2, TUBB1, NPTXR, DPH1, IRGC, PTK6, C2CD4A, DNHD1, USP32, FBXO33, TRIM5, B3GNT4, SP4, DENND4C, F2R, BTRC, MSRB2, LMTK1, CHST1, CLDN4, SELENOH, TUT7, SPIRE2, UBE2L3, ATXN7L3, LUZP2, DEAF1, CARM1, CASP2, KDM4B, RHOB, FAS, RNF24, GPR34, APRT, SYDE1, LRRN2, MTF1, MTSS1, KCTD5, KLRC3, CNOT1, GBA2, GPM6B, ABCC6, SBNO2, WBP1, GREB1L, SAMD4B, FBXW10B, FMNL2, DGKD, PIK3R1, WDR20, CTCFL, CCDC181, ANKS3, SUN2, SESN3, ACMSD, GIT2, TRERF1, E4F1, XPC, HIF1A, ELP5, TM9SF1, TIMCC, AP5B1, CDHR5, RAVER2, MIEF2, PRX, NCOA7, RPL37, RHOBTB2, TOR1B, SDCBP, ACP2, MDM2, ZNF629, ATXN2L, ADGRG2, LHFPL4, LXN, MDN1, IL3RA, INTS5, RDH5, ZNF587B, GNAT2, PCIF1, LHFPL3, CARD9, ENPP1, BAIAP2L1, HSPA1A, L3MBTL2, LPCAT3, DGKQ, TMEM170B, TTC39C, NLRC4, MYOM3, PEX3, CTAGE6, GNRHR, CDKN1A, CACNB2, ARPC4-TTLL3, MRPS10, EIF2B1, SPDYE2, RPL3, RSKR, KCNQ1, POLM, ZBTB44, RFPL3, OTUB2, RPS25, KCNH3, HIP1, AHDC1, CPSF1, B3GALT6, LDHAL6B, KRTAP5-2, GULP1, GAS2L1, TANC2, CS, CHTOP, ZKSCAN4, AKIRIN1, CRELD1, FAXDC2, TIMELESS, LIN52, SLC35B2, WDR24, TMEM126B, IL6R, RAB1B, NXPH3, SLC2A4, CACYBP, PTH1R, ARVCF, RASSF2, TRAPPC14, SLC8B1, NEK6, LRRC4, SEPHS1, JMY, EPHA1, RABGAP1L, TMF1, GDF15, POLRMT, FAM234B, NBN, PODXL, LCLAT1, ANKRD36B, TMEM87B, GLT8D1, SLC52A1, VPS13C, ATXN7, GEMIN2, SEMA4D, CCN4, GHR, NNAT, SOX7, PPARD, CCDC85B, CIAO3, GIGYF1, CA12, GCDH, EIF4H, ACP4, RD3, PRLR, CTBP2, MAP1B, ANGPT2, IKZF5, SGSH, HIGD2A, NT5E, MGRN1, N4BP3, FHOD1, HCRTR1, HDAC10, ZNF692, PPM1M, IP6K1, DNAJB5, COL17A1, MKI67, RNASEH2C, CUBN, CXCR5, NSUN5, RPS15, CCDC117, TRAF3, TCF25, FIBCD1, PAIP2B, APPL1, PAX6, CACNA2D2, FBXW8, SURF4, TRIOBP, REC8, TSSK2, PHACTR1, BMP2, SSX5, LENEP, DNLZ, GRIN3B, ZNF865, IL21R, SLC10A1, PLXNC1, NR3C2, TEAD3, SLC33A2, THOC1, NIF3L1, DCAF13, TNFSF12-TNFSF13, AFF4, ENO4, IGSF22, HRH1, KANK3

Column: oncotarget-09-24122-s006.xlsx-Sheet1-Supplementary_Table_4_ETOP-downregulated_genes_at_p_0_05
Caption: relaxed the stringency used to identify DEGs from FDR ≤ 0.001 to FDR < 0.0**5**
Genes (422): GRIN1, DVL3, MRPL53, SPAG6, PRDX1, ZFHX3, KLHL35, AP1G1, CTAGE15, SLC30A8, TBC1D8, DRC4, CENPH, SRFBP1, H3C14, H2AC19, CASP14, FZD4, KCNE3, ARPC4, CEMIP, LEPROTL1, C1QBP, TMEM223, LTB4R, TSPAN14, MYO1E, TEX14, NR1I3, MLX, PDE1A, MCM8, ATG12, UPK3B, PCDHA4, USP17L7, H3C15, TOB1, CYLC2, SLC5A6, EIF2AK1, SPDYE3, LRRC37A2, KDM5B, PAQR4, ADIRF, H3-3A, PRSS54, NOMO2, RAB5C, NCR3LG1, APOBR, MYLK, MALL, POLR1B, CHRNA3, PITPNA, C19orf12, COG1, GLTPD2, HSD17B6, SCAND1, GUCA1B, RAB6C, ALDH3A2, BRI3, GPX2, THEM5, TMEM253, ZNF175, PRND, VGLL3, CHN2, SLC12A4, PCDHA3, PROB1, BTF3L4, SLC35G2, PPIC, TAGLN2, HSCB, ACTL10, C6orf136, CLEC2D, CZIB, ASCL5, SEC14L2, DNAJC18, NMNAT2, RRAS2, AKR1B10, ZNF776, MYORG, PLGLB1, METTL16, CPN2, DDX54, MTAP, HAS3, MTMR2, ZFP36L2, SBF2, H1-5, CNTNAP2, ZNF783, SYNPO2L, PGAM4, TMEM204, CCDC170, KIF9, RNF135, MPL, EIF2S3, TMED1, TMEM169, PIGW, PCDHA11, FAM204A, AKR1D1, CCN5, FKTN, HPR, C2orf92, SAA2, ETV4, TTLL3, SPOP, CIMAP1B, DIO2, TRPM1, ASPHD2, HSPA12B, PKMYT1, OBSCN, PPFIA2, MINDY1, SLC9A8, ACTN4, ZNF765, EPS8L1, CERS2, SH3GL1, MCM3AP, FRMD3, PBXIP1, SIX5, ADNP, FGF2, RAB6A, NMD3, IL18BP, PARP9, USP45, ANO8, PDGFB, GNA12, LOXL3, CLEC19A, PRDX3, HYI, AIF1L, CXCR6, EIF4ENIF1, FBXO48, FOXO3, TSEN54, SLC25A21, ITPK1, ZNF613, SLC39A6, TRIM16, SHOC1, NUDT17, PANK1, PDCD7, RER1, ZNF84, CENPO, CFAP157, SLC25A13, IRS1, ITGAX, ZNF711, LDAF1, PCDHA2, ARFGEF2, HDAC7, NT5C2, RWDD4, CREB1, LUC7L3, GFM1, RTF1, CPLX1, MFSD8, GAB2, HAVCR2, FMN1, SRSF9, MBNL3, CYP19A1, SPICE1, CENPU, CIBAR1, EIF4B, SYNC, ZNF333, GOLGA6L22, TSR1, TECPR1, EEF2KMT, TEX2, CHRNG, ENTPD8, CDC23, WWC1, LRRC41, TRIM52, H2AZ2, USP3, ICMT, GALNT10, FGD4, TASL, MYNN, MTHFD1, ENG, SCN9A, TM4SF18, SECISBP2L, TSHZ2, STK17B, STPG3, PLPP6, ECE1, GDNF, NPFFR2, PPP1R18, GOLGA8B, WDR88, HSPA12A, GPAT2, PECR, PHF10, WNK4, GSE1, STBD1, RPL9, PVRIG, RAD1, LMNTD2, MCOLN3, DMTF1, ZNF140, ZMAT2, MYO5B, ZNF689, PTPRG, PDHA1, KLHL12, RPAIN, TUBA1B, AP3B2, GPR146, ZNHIT6, TMPRSS3, SACS, SACK1B, SNAP23, MTHFD2, KIF7, ZNF106, TMBIM4, RNF34, SLC9B1, KDSR, ARL14EP, ZNF841, ITGB1BP1, IPPK, ANXA9, SSBP2, CTNND1, HSP90AA1, HSH2D, OR1J1, GPT, RBM15B, NHERF4, RHOQ, SHPK, ZNF511, ZFYVE16, SCNM1, OGDH, CDC42, FOCAD, HSD17B1, FNIP1, KCNH1, C15orf62, POLG, HEATR4, CALN1, RIMS1, DDX56, PCDHA8, CDH13, MCCC2, MC1R, FRG2C, CSRNP2, BMP2K, H2AC18, FMNL3, COX6C, SLC47A1, COPG1, CASS4, DCST1, SEC61A1, HSDL2, RBM41, FCGR1A, ZKSCAN8, UBE2V1, LCORL, UBTF, EIF1AD, COMMD9, TSPAN11, NME9, TTC16, CCNC, STRC, RANGRF, SMC3, TOX4, PIK3C2A, BLZF1, RBIS, PLEKHG4B, TEX101, ANGPTL3, ZNF710, C22orf15, NOC2L, UBE2A, RIOX2, ACTRT3, AP2M1, LTBP2, GPR83, MMP9, ZNF580, WDR74, TAF6, FUT7, RAX2, MRPS34, CEACAM1, ZNF213, ELOA, ADCY2, GBP5, P2RY13, MED1, EMILIN3, CHAD, FMO5, HOXD3, BRWD1, ZNF227, TIPE2, DCUN1D3, LHX4, SBNO1, MCC, LIN54, ISG20L2, CCDC107, FASTKD2, CNEP1R1, ZNF786, EIF3CL, FBP2, CCT3, FAM227B, P3H2, MFAP5, SEPTIN4, NUDT4B, TYW1, INO80E, UQCC6, TRIP11, BICDL1, MILR1, VASN, XKR5, KCNJ13, C6orf120, EIF5B, MAPK6, RP2, SMG1, HEXIM1, SLC15A2, LRRC24, KDM1A, BCL2L12, ELAPOR2, ZMYM3, NDUFB8, PRPF40B, CDK19, LRRC8E, TECPR2, SUPT20HL1, QRFPR, LAGE3, SLC2A12

Column: oncotarget-09-24122-s009.xlsx-0_cellular_response_to_organic-Unnamed_1
Genes (88): CD36, SHARPIN, MDM2, ZNF106, STAR, RNF111, GDF15, VTN, PIK3R3, LIN28A, GNRHR, EIF4B, BMP2, ADCY5, DNAJC3, PTPRC, WNT4, FOXO3, HRH1, SIGIRR, MED1, TFAP4, GHR, IL21R, CDH13, GNB2, TRAF3, CREB1, IRF7, TGFB3, CCNC, RELA, STAT6, PRLR, IRF9, PHPT1, TRIM5, FZD4, NR4A1, GLI2, RAF1, IL3RA, ENPP1, STRADA, BTRC, DENND4C, SYVN1, ADCY2, LTBP2, GHRL, ENG, PDE1A, APPL1, PDGFB, IL18BP, HIF1A, DYNAP, SLC2A4, TGFBR3, UBE2L3, HAS1, PAFAH1B1, RHOQ, STC2, IRAK1, JUNB, ITPR3, PIK3C2A, CAMK2B, GAS2L1, GBP5, THRA, TMEM204, KDM3A, IL12RB2, CDIP1, IRS1, SHPK, FGF2, XPO1, TNFRSF1B, APRT, IRGC, PTK6, ANGPT2, IL6R, PIK3R1, FCGR1A

Column: oncotarget-09-24122-s003.xlsx-Sheet1-Supplementary_Table_1_ETOP-upregulated_genes_at_FDR_0_05
Caption: 1. At FDR < 0.05, the number of the upregulated genes increases to 268 (**Supplementary Table 2**)
Genes (235): GIT2, MISFA, GBA2, GPSM1, PALS1, NAV1, NFAT5, EIF3G, ZNF687, CD209, MTSS1, CEP135, LMOD2, CDC42SE2, RDH13, TANC2, SRGAP1, CACNA2D2, EIF4EBP3, PAQR5, MAGEA10, DRC2, ATXN7, KRTAP5-2, STAT6, THUMPD3, ERMP1, PPM1E, ZNF629, NCOA3, NSUN5, XPO1, SLC25A12, RABGAP1L, CCN4, LASP1NB, TRIOBP, N4BP3, IL6R, REEP5, SLC25A25, PHACTR1, CTAGE6, FRMD4A, NOD1, XPC, TM9SF1, CCNDBP1, FHOD1, DCAF13, ACOT13, SIAH1, ELP5, LGMN, RAF1, L3MBTL2, PCDH12, TRRAP, PPP1R35, INPP5E, CCDC85B, NEIL1, RASGRP1, GTPBP2, SLC38A10, KIAA2013, RASSF2, PTK6, NUP210L, MYRF, TNS2, NLRC4, GNAT2, SOX15, SLC35E2B, LRATD2, RPS15, CLN5, MAMDC4, PODXL, CARM1, CASP2, PPARD, LXN, GHR, CENPP, BICDL2, FBXW8, SPSB2, TMEM68, NKPD1, SESN3, RABL6, SRA1, CCDC117, EHBP1L1, AHDC1, FAM76A, LDLR, DNAJB5, SNRK, GTF2IRD2, ARHGEF40, ARID2, LRIG1, LPCAT3, TMEM126A, PPM1M, RPS11, MYO15B, MED26, ZNF865, PDCD1LG2, SCAP, ADAMTSL4, SGSM2, RFPL3, SMIM22, TTC39C, TUBB1, FAM222B, MRPL16, ZFPM2, TBC1D32, FAS, OSBP2, TRERF1, SFT2D3, WDR5B, TBC1D17, OTUB2, MATN1, WNT4, SPATA31G1, LIN52, IGSF22, TSSK2, SH3BP5, SLIT1, CAMK2N2, UBE2O, USP32, RIPOR3, DGKQ, ANKS3, TNFRSF10B, UGDH, PPM1H, PRSS12, MFAP4, NMT1, SPEN, PHPT1, MAPK8IP1, SPIRE2, CLK3, SPDYE2, HCFC1R1, THAP11, NBPF8, GREB1L, PHF19, TMEM115, BTBD9, DIP2A, FIBCD1, ZHX3, AK5, ZBTB44, SOX7, TLK1, SCO2, NNAT, OTUD4, ANGPT2, SELENOH, UTP11, GTF2H2C, CNTRL, FAXDC2, NBPF14, CPM, TMEM184A, CDK11B, IL3RA, LZTR1, XYLT2, SLC38A12, NSD1, SLC24A1, LUZP2, LIPT1, PDZD2, CACNB2, MYH10, AJM1, MCHR2, GOLGA6L6, PLXNC1, CDS1, VPS37B, NIPA2, MTUS2, MDM2, CBR3, IRF7, IDI1, STRBP, B3GNT4, DEAF1, RNASEH2C, LDHAL6A, DNAJC3, JMY, LRPAP1, ACP2, CCAR2, DARS2, HIF1A, PLGLB2, REC8, SLC24A2, SPATA2L, BAG5, RMND5B, SYDE1, RAB6B, ETF1, UBE2L3, TMEM130, PRADC1, PLEKHG6, ALDOA, MTF1, SLC10A1

Column: oncotarget-09-24122-s004.xlsx-Sheet1-Supplementary_Table_2_ETOP-downregulated_genes_at_FDR_0_05
Caption: 268 (Supplementary Table 2), and the number of downregulated genes is up to 133 (**Supplementary Table 3**)
Genes (102): PCDHA2, MLX, ZKSCAN8, RER1, LRRC37A2, SUPT20HL1, EIF2AK1, SRFBP1, ZNF84, TM4SF18, LOXL3, CHN2, ZNF711, C6orf136, MILR1, SCNM1, LMNTD2, CENPU, PCDHA11, TUBA1B, IRS1, LCORL, GOLGA6L22, ZNF765, CYP19A1, KCNE3, EEF2KMT, GRIN1, NOC2L, H3-3A, TSR1, POLG, FGF2, FRMD3, GPAT2, DNAJC18, C15orf62, CPLX1, RPAIN, SLC47A1, ICMT, MAPK6, SLC9A8, MYO5B, TMPRSS3, PLGLB1, FUT7, TMBIM4, MFAP5, ELOA, TSPAN11, AKR1B10, OGDH, KIF7, RHOQ, UBE2V1, HAS3, EMILIN3, BMP2K, CCN5, ZFYVE16, PAQR4, TOX4, SNAP23, CHRNA3, KLHL12, TSHZ2, TSEN54, FMNL3, FKTN, TAGLN2, CTAGE15, ZNF613, SLC35G2, SLC15A2, HSD17B1, SLC39A6, CCDC170, TRIM52, SYNC, ZNF710, CHRNG, HEXIM1, LDAF1, PROB1, SBF2, MTAP, RIMS1, NCR3LG1, ACTL10, ZFHX3, PTPRG, MYLK, ANXA9, LRRC8E, DMTF1, GLTPD2, FMN1, SHOC1, BRI3, UBE2A, ZNF689

Column: oncotarget-09-24122.nxml--Gene
Caption: observations do not support a global repression of transcription in cells containing DSBs (Figure **1**)  Down-regulated genes in ETOP-treated MCF7 cells1TCEB3CLCTAGE15PLGLB1MFAP5TSPAN11MRPS31P5GRIN1CPLX1RIMS1CHN2SLC9A8TM4SF18PROB1LCORLMTRNR2L10SUPT20HL1LRRC8ETSEN54KGFLP2FMN1MTRNR2L8FGF2MTRNR2L2LRRC37A2MTRNR2L1PFN1P2DMTF1speedy hom E8, pseudo2TOX4ZNF710DNAJC18RHOQHAS3FLJ31306ICMTTSHZ2LOC100133286URAHPEMILIN3TSR1SYNC
Genes (29): LRRC8E, EMILIN3, DMTF1, TSEN54, SUPT20HL1, DNAJC18, CTAGE15, TM4SF18, CHN2, LRRC37A2, HAS3, PLGLB1, ZNF710, RIMS1, FMN1, SYNC, TSPAN11, RHOQ, MFAP5, CPLX1, SLC9A8, GRIN1, ICMT, PROB1, LCORL, FGF2, TSR1, TOX4, TSHZ2

Column: oncotarget-09-24122-s008.xlsx-3_response_to_organic_substance-Unnamed_1
Genes (125): MTAP, NPPA, PAFAH1B1, PHPT1, NR4A1, GDF15, TNFRSF1B, IRS1, FCGR1A, CARM1, CAMK2B, IL6R, GNB2, SCAP, PARP9, MED1, GHR, RELA, TMEM204, SHPK, NNAT, GSN, TOR1B, THRA, CDH13, IL12RB2, PIK3C2A, KDM3A, DHX36, ADCY2, PAPPA, DGKQ, XPO1, JUNB, PDE1A, IRGC, SLC2A4, PRLR, IRF9, TRAF3, CD36, CARD9, FAS, STAR, CACYBP, APPL1, EP300, PRDX3, LTBP2, TGFB3, APOM, PIK3R1, CDKN1A, IRAK1, LIN28A, EIF2B1, ITPR3, GHRL, HIF1A, ANGPTL3, EIF4B, ADCY5, IL21R, STRADA, DNAJB5, BTRC, HRH1, DNAJC3, STAT6, HERPUD2, CHRNA3, TRIM5, FGF2, CLDN4, PDCD7, GRIN1, APRT, TFAP4, MDM2, HSP90AA1, RNF111, ENPP1, IRF7, GPR83, GLI2, BMP2, ABR, RHOQ, FOXO3, F2R, DGKD, PTPRC, ANGPT2, WNT4, SYVN1, TGFBR3, SEC61A1, PIK3R3, RAF1, GBP5, CDIP1, GNRHR, HNF1A, PTK6, STC2, IL3RA, GAS2L1, SIGIRR, ZNF106, DYNAP, IDI1, SHARPIN, IL18BP, CCNC, FZD4, UBE2L3, CREB1, HAS1, TRIM16, DENND4C, ENG, SLC30A8, PDGFB, GRIN3A, VTN
